Paper: PMC12557247
Source: Rummagene, which extracts columns of genes from supplementary tables. Genes are given as human symbols even where the study used another organism, and not in the table's order.

Column: br-23-06-02068.nxml-Table_II-Gene
Genes (8): JAK3 BCL2 STAT3 STAT1 JAK1 JAK2 CCND1 STAT2
